Paper: PMC10157490
Gene lists read by software from the paper's tables and supplementary files (Rummagene). Names were converted to human gene symbols, whatever the organism studied; row order is not kept.

Column: Table1.XLSX-Sheet1-Gene_Symbol
Caption: Click here for additional data file
Genes (45): CALCRL ADGRL4 TNIP1 CRIM1 RAPGEF5 SHROOM4 ESAM ROBO4 TIE1 RBMS2 S1PR1 DOCK4 DIPK2B HECW2 PALM2AKAP2 SUSD6 PDGFB ARID5A RGL1 LDB2 TEK ARHGEF15 VWF BCL6B EDN1 ZNF366 ECSCR EPAS1 NRP1 LRRC32 CASKIN2 DLL4 MMRN2 GIMAP8 CLEC14A CDH5 NOTCH4 GIMAP5 EMCN CD93 ARHGAP29 NEDD9 GPR4 MAML2 PECAM1
